Paper: PMC12499487
Source: Rummagene, which extracts columns of genes from supplementary tables. Genes are given as human symbols even where the study used another organism, and not in the table's order.

Column: ADVS-12-e08682.nxml-Table_1-Sample; ADVS-12-e08682-s001.docx-0-Sample
Genes (9): ATP5PF, F10, F11, F2, F3, F5, F7, F8, F9
